Gene lists read by software from the paper's tables and supplementary files (Rummagene). Names were converted to human gene symbols, whatever the organism studied; row order is not kept.

Genes (121): LRP2, ITGB5, SDCBP, WDR20, IFNGR1, AKAP5, PAK4, STON2, SNX17, JAG1, TNS3, PKP4, FRS2, TAOK3, ITGA6, PEAK1, EPHA7, GJA1, MAP4K3, LYN, ITCH, YES1, GAB1, ROR1, MTOR, ZAP70, MAGI1, STK10, PTPRG, CSNK1G3, ERBIN, PTPRJ, TSC1, NF2, IL6ST, EPHA1, UBE2J1, PREB, SHOC2, BAMBI, SLC12A2, SLK, PKP1, PATJ, CHMP3, NUMB, SPRY4, AP2M1, CDKL5, ITGA5, AKAP12, CDC42EP1, KALRN, RALBP1, APBB1, GNA12, LRBA, RASSF8, RASSF5, SHB, OCRL, TRIO, SCRIB, MAPK13, RAB23, NOTCH1, EPHB2, ARHGAP32, PLCB1, MAP4K4, ITGB6, CDC42BPB, SORBS2, SPRY2, SLC9A1, LLGL2, MARK3, EPHB4, USP6NL, PSEN1, PLPP3, PIK3CA, RPS6KA1, TNIK, IGF2R, EGFR, EPHA2, ROCK2, BAIAP2, MARK2, ITGB4, PTPRB, PAK6, PKN2, SIRPA, MPZL1, MAP4K5, CDC42BPA, WDR44, EPHA4, APLP2, SH3RF1, PPFIA1, LCK, GAP43, CDK14, NUMBL, CUL1, MINK1, SH2D4A, ROCK1, GORASP2, GNA13, DAG1, CTDSP1, EFNB1, CCNY, CAMKV, EPHB3, PLEKHA5, CASK
Column: 12964_2022_823_MOESM12_ESM.xlsx-Sheet3-Unnamed_5
Caption: Additional file 11: Table S8. Coverage comparison between the Ras signaling network reconstructed in this work and 3 experimental network sources

Genes (73): ADD1, GNAT1, ADD3, PDXDC1, NDRG3, CALU, PKP2, ATP2B3, PARVA, RAB6A, IQGAP2, S100A9, CNP, HLA-C, TMX1, BZW1, SLC2A3, TXLNG, PLEK2, TMEM97, HLA-A, MARCKS, BLMH, SEPTIN10, DHRS7, VAMP3, CSRP1, PTPN14, ANXA11, EPB41L2, SLC39A14, CCDC47, ATP2B1, S100A7, PTMA, PLIN2, MBOAT7, SNX3, POR, MYOF, VAT1, ESYT1, ANXA7, ARHGDIA, EPB41L1, STX7, CTNNA1, ATP1A1, ARFIP1, RAB1A, RAB11B, DTD1, SLC7A5, GSTA5, ESYT2, ACBD3, TMEM109, S100A8, RPL36AL, RHPN2, BCAP31, SACK1B, BSG, SLC16A1, PLEKHA7, GPRC5A, SLC3A2, DNAJB6, KATNAL2, TFRC, SLC1A5, IQGAP1, SLC2A1
Column: 12964_2022_823_MOESM12_ESM.xlsx-Sheet3-Unnamed_6
Caption: Additional file 11: Table S8. Coverage comparison between the Ras signaling network reconstructed in this work and 3 experimental network sources

Genes (261): SPARC, EHMT1, LRRC36, COMMD5, FBXW5, TMOD4, DMBT1, EID1, SKAP1, FAM131B, EDA, PICK1, VSIG4, SNX27, CST4, RIPK1, GC, RRAS2, LCN1, BPIFB1, ATE1, PPP2R5D, AGO4, ISLR, GKAP1, NFKBIB, MAP7D2, SLC25A41, MRFAP1L1, AGBL4, TGFBR2, STK36, LGALS3BP, KLHL14, KCNE3, RAP2A, CDK20, SCGB1D1, HDAC6, CORO1A, ASB3, PPP1CC, ARID1B, CAMK2A, PM20D2, DNAJC6, LYPD4, HAX1, PIK3R2, EHMT2, FGA, EMB, AURKA, DUSP21, CHRDL1, SCGB2A1, RBM47, PRKACB, TACR3, CITED1, IGLL5, PIGR, TARS3, CEBPB, PIP, SORBS3, KDM3A, ANKS1B, GOLGA2, GPR156, TF, HES6, LCN2, WDR5B, ZG16B, ANXA13, EVA1B, MAPK4, C1orf54, PILRA, ABL1, GPBP1L1, OLFM2, NAA11, PPARD, GREM2, CDC16, STAMBP, STAMBPL1, RAPGEF2, CDH5, FRMD6, SPANXN4, S100A2, CDK16, PRKCI, PCM1, EEF1AKMT3, RPL35A, PIK3R3, C3orf18, CHRM3, LACRT, PLEKHH1, ZCCHC10, TTYH1, PAK3, ACKR5, ALB, C10orf88, ACTL6B, FAM124A, PIK3CB, MAGEA9, ZNF512B, MCC, TIMCC, BBLN, SMUG1, GRB2, CAV1, EMILIN1, C6orf141, ARL4C, RPTOR, MAPK8IP2, STK16, RASSF1, ZNF639, CRKL, LRP6, DCAF5, EIF1AD, IL20RA, PDCD2L, CEP97, CDH8, MRPL42, CIT, DQX1, PPP1R13B, RRAS, WIZ, FGF9, NCK2, APOA2, EEF1AKMT2, PIK3R1, CFAP184, NEUROG3, C3, HERC1, CIAO2A, NBEA, CCT8L2, PRR4, CXCR4, C4A, MTMR4, VPS26B, STK4, FBXW11, POC1A, CENPH, MARCHF1, CLU, APBA3, THBS3, CRYL1, FGB, AHSG, BBS7, SNAPC4, C6orf58, CCL25, TANC2, MPDZ, HP, DUSP16, ABL2, CLEC16A, GNPTAB, HSPB8, GRN, SENP3, PPP3R1, HPX, STK3, PDGFRB, TAFA3, ABTB2, JCHAIN, SOWAHB, LRCH1, WDR59, TP53BP2, TTR, SERPINA3, CA6, COPS9, NUBP2, ZCCHC9, BACE2, BPIFA1, SERPINB2, POGZ, CDS1, FAXC, CEP72, RBM33, CXCL16, PRKACG, ZNRD2, RADX, CARTPT, UBXN6, LTF, CD3D, ORM1, TRIM52, FAAP100, DCAF10, MTPN, RAPGEF5, BTRC, ZBTB2, CD7, LURAP1, NCK1, TCF20, FPR2, CRYBA4, CCNJL, DHDH, FGG, TFPT, SDF4, SETD2, FTL, KNG1, WNK1, NCAPH2, RARRES1, HAVCR2, LITAF, ARC, APOA4, OASL, CP, IRS4, IFT43, HNRNPCL2, DNM3, SH3KBP1, PPP2R2D, CRK, PROSER2, FKBP5, DNAI2, TMEM74, HSPA2
Column: 12964_2022_823_MOESM12_ESM.xlsx-Sheet3-Unnamed_7
Caption: Additional file 11: Table S8. Coverage comparison between the Ras signaling network reconstructed in this work and 3 experimental network sources

Genes (15): NAT10, VAPA, BPNT1, GSTM3, PLEC, RAB3GAP1, ANK3, P4HA1, CAPZA1, ATL3, PCBP1, PYCR2, ATP2B2, MTUS2, UBB
Column: 12964_2022_823_MOESM12_ESM.xlsx-Sheet3-Unnamed_8
Caption: Additional file 11: Table S8. Coverage comparison between the Ras signaling network reconstructed in this work and 3 experimental network sources

Genes (7): DOCK5, CCDC88A, TULP3, ANK2, SLC12A4, USP32, PPFIBP1
Column: 12964_2022_823_MOESM12_ESM.xlsx-Sheet3-Unnamed_9
Caption: Additional file 11: Table S8. Coverage comparison between the Ras signaling network reconstructed in this work and 3 experimental network sources

Genes (28): ARF6, AFDN, CTNND1, ABI1, CTNNB1, EHD4, CSNK1A1, STT3B, ITGB1, RIN1, TTN, WASF2, COPS3, PIP5K1A, AKT2, NHERF1, RAB7A, PTPN1, CCNB1, SPTBN1, EHD1, PAK2, ITGA2, SNX6, WASL, RAB11A, RALB, RALA
Column: 12964_2022_823_MOESM12_ESM.xlsx-Sheet3-Unnamed_10
Caption: Additional file 11: Table S8. Coverage comparison between the Ras signaling network reconstructed in this work and 3 experimental network sources

Genes (38): SERPINA1, LYZ, YWHAZ, GNAI3, CDC37, CAPZB, HSPA8, PSMC3, YWHAG, EIF5A2, APOA1, QPRT, RAP1B, NANS, PPP1CA, PPM1B, YWHAB, ACTA2, HSPA1A, CCDC6, RAP1A, MAP2K1, NAA10, VAPB, PTGES3, YWHAE, BAG2, GNAI1, EIF2B5, CAPZA2, SF3B3, MAP2K2, YWHAH, SEC23A, TUBB, CAPN2, TUBB6, HRAS
Column: 12964_2022_823_MOESM12_ESM.xlsx-Sheet3-Unnamed_11
Caption: Additional file 11: Table S8. Coverage comparison between the Ras signaling network reconstructed in this work and 3 experimental network sources

Genes (12): NRAS, PPP3CB, RAPGEF6, ABI2, PPP1R9A, EFNB2, PARD3, SNAP29, TGM1, CCNYL1, SRC, PPP3CA
Column: 12964_2022_823_MOESM12_ESM.xlsx-Sheet3-Unnamed_12
Caption: Additional file 11: Table S8. Coverage comparison between the Ras signaling network reconstructed in this work and 3 experimental network sources

Genes (9): ARHGAP12, RAF1, GOLPH3, PICALM, KRAS, ARAF, BRAF, CLINT1, YWHAQ
Column: 12964_2022_823_MOESM12_ESM.xlsx-Sheet3-Unnamed_14
Caption: Additional file 11: Table S8. Coverage comparison between the Ras signaling network reconstructed in this work and 3 experimental network sources

Genes (6): PIK3CA, PIK3CD, PIK3C2A, PIK3CG, PIK3C2B, PIK3CB
Column: 12964_2022_823_MOESM11_ESM.xlsx-Sheet3-Unnamed_4
Caption: the name of the effector together with the process (sheet 1 of Additional file **10**)  Additional file 10: Table S7. Biological process enrichment of class-specific proteins

Genes (8): RASSF7, RASSF4, RASSF6, RASSF1, RASSF2, RASSF5, RASSF8, RASSF3
Column: 12964_2022_823_MOESM11_ESM.xlsx-Sheet3-Unnamed_22
Caption: the name of the effector together with the process (sheet 1 of Additional file **10**)  Additional file 10: Table S7. Biological process enrichment of class-specific proteins

Genes (6): RAPGEF4, RAPGEF6, RAPGEF2, APBB1IP, RAPGEF5, RAPGEF3
Column: 12964_2022_823_MOESM11_ESM.xlsx-Sheet3-Unnamed_25
Caption: the name of the effector together with the process (sheet 1 of Additional file **10**)  Additional file 10: Table S7. Biological process enrichment of class-specific proteins

Genes (10): ETS1, RRAS2, HRAS, YWHAG, STAT1, RRAS, APC, YWHAZ, PIK3R1, CTNNB1
Column: 12964_2022_823_MOESM6_ESM.xlsx-ARAF-ARAF
Caption: extensive crosstalk is the regulation carried through feedback mechanisms. Indeed, our dataset revealed that 3**5**  Additional file 5: Table S4. Effector-related feedback analysis

Genes (23): APC2, RAF1, ACTA2, ARMC6, KRAS, PAK2, APC, YWHAB, TCF3, STAT1, ESR2, YWHAH, RAP1B, YWHAQ, PRKCE, PCSK6, ACTL6B, YWHAG, ETS1, MRAS, CTNNB1, YWHAZ, SGK1
Column: 12964_2022_823_MOESM6_ESM.xlsx-BRAF-BRAF
Caption: extensive crosstalk is the regulation carried through feedback mechanisms. Indeed, our dataset revealed that 3**5**  Additional file 5: Table S4. Effector-related feedback analysis

Genes (19): DOK1, KIT, INSR, PPARG, NEDD4, EPHB1, JAK2, ESR2, EGFR, ESR1, KDR, STAT1, RET, RXRA, ETS1, IRS1, RAF1, AR, ELK4
Column: 12964_2022_823_MOESM6_ESM.xlsx-GRB10-GRB10
Caption: extensive crosstalk is the regulation carried through feedback mechanisms. Indeed, our dataset revealed that 3**5**  Additional file 5: Table S4. Effector-related feedback analysis

Genes (14): IRS1, EGFR, PDGFRB, TCF3, PPARG, ESR1, EP300, STAT1, FGFR1, AR, TEK, PRKCZ, TP53, ESR2
Column: 12964_2022_823_MOESM6_ESM.xlsx-GRB14-GRB14
Caption: extensive crosstalk is the regulation carried through feedback mechanisms. Indeed, our dataset revealed that 3**5**  Additional file 5: Table S4. Effector-related feedback analysis

Genes (11): ERBB2, EPHB1, RET, ETS1, SHC1, ERBB3, PTK2, KIT, INSR, ESR1, TEK
Column: 12964_2022_823_MOESM6_ESM.xlsx-GRB7-GRB7
Caption: extensive crosstalk is the regulation carried through feedback mechanisms. Indeed, our dataset revealed that 3**5**  Additional file 5: Table S4. Effector-related feedback analysis

Genes (12): EGFR, ETS1, STAT1, LTK, ERBB2, TCF3, GRB2, SHC1, ESR1, ESR2, PIK3R1, NCK1
Column: 12964_2022_823_MOESM6_ESM.xlsx-PIK3C2B-PIK3C2B
Caption: extensive crosstalk is the regulation carried through feedback mechanisms. Indeed, our dataset revealed that 3**5**  Additional file 5: Table S4. Effector-related feedback analysis

Genes (12): IRS2, LCK, PDGFRB, IRS4, ESR2, IRS1, STAT1, PIK3R1, AR, TCF3, PRKCD, GNAQ
Column: 12964_2022_823_MOESM6_ESM.xlsx-PIK3CA-PIK3CA
Caption: extensive crosstalk is the regulation carried through feedback mechanisms. Indeed, our dataset revealed that 3**5**  Additional file 5: Table S4. Effector-related feedback analysis

Genes (9): YWHAQ, PRKCE, ESR2, ESR1, AR, ETS1, PPARG, STAT1, PIK3R1
Column: 12964_2022_823_MOESM6_ESM.xlsx-PIK3CB-PIK3CB
Caption: extensive crosstalk is the regulation carried through feedback mechanisms. Indeed, our dataset revealed that 3**5**  Additional file 5: Table S4. Effector-related feedback analysis

Genes (8): STAT1, ETS1, PIK3R1, PIK3CG, NCK1, PIK3R2, AR, ESR1
Column: 12964_2022_823_MOESM6_ESM.xlsx-PIK3CD-PIK3CD
Caption: extensive crosstalk is the regulation carried through feedback mechanisms. Indeed, our dataset revealed that 3**5**  Additional file 5: Table S4. Effector-related feedback analysis

Genes (20): GRAP, APC, STAT1, IRS4, LTK, TGFBR1, IGF1R, IL6ST, IRS1, LYN, GRK2, KIT, CTNNB1, GAB1, NOTCH1, AXL, IRS2, ETS1, GRB2, CD28
Column: 12964_2022_823_MOESM6_ESM.xlsx-PIK3CG-PIK3CG
Caption: extensive crosstalk is the regulation carried through feedback mechanisms. Indeed, our dataset revealed that 3**5**  Additional file 5: Table S4. Effector-related feedback analysis

Genes (44): ETS1, LCK, YWHAH, RRAS2, KRAS, VAV1, YWHAB, JAK2, PRKCD, LTK, IL2RB, YWHAZ, SRC, PDGFRB, FYN, ESR1, RB1, GNG4, PRKCA, PAK1, HRAS, KSR1, KRT8, NRAS, RAP2A, MAPK3, PRKACA, PAK2, KRT18, CNKSR1, YWHAG, RXRA, YWHAQ, PPP1CC, GNB2, MAP3K5, STAT1, AR, PRKCE, SPRY2, JAK1, YWHAE, RRAS, MAPK1
Column: 12964_2022_823_MOESM6_ESM.xlsx-RAF1-RAF1
Caption: extensive crosstalk is the regulation carried through feedback mechanisms. Indeed, our dataset revealed that 3**5**  Additional file 5: Table S4. Effector-related feedback analysis

Genes (9): AR, STK3, TCF3, RASSF1, RAP1B, ETS1, RRAS, RRAS2, PPARG
Column: 12964_2022_823_MOESM6_ESM.xlsx-RASSF5-RASSF5
Caption: extensive crosstalk is the regulation carried through feedback mechanisms. Indeed, our dataset revealed that 3**5**  Additional file 5: Table S4. Effector-related feedback analysis

Genes (590): AP1M1, UCHL5, FEN1, HGS, ITGB3, HDAC3, FOXO4, SPRY2, PPP1R2, RASSF4, RB1, PRLR, NEK3, RAP2A, PPARD, STK16, NR1I3, JAK2, FYB1, VCP, NR4A3, FRS3, PRKN, RIN3, SH2B1, TCF3, MINK1, SMAD4, INPP5D, BMP2, CDC42SE2, PRKCZ, LCK, PTK2, APPL1, RRAS2, SGK1, SKAP2, FGFR1, ELK4, AGAP2, TP73, MAP2K5, AXIN1, GAB1, RASSF8, IL13, PXN, CSF2RB, TYK2, SHF, PRKCE, SMAD6, SMAD2, MAP4K1, ITGA2B, PRKCD, PTK6, CSTF1, LIMK1, MAP3K8, RAPH1, YWHAH, SUMO1, ITGB4, NOS2, ARMC6, GRIA2, GRIN2D, TSHR, GRIA1, CD4, CSNK2A2, CCNK, CRKL, ADRA2A, PIK3CB, MICAL1, DDR1, STAT6, EFNA5, RGL1, PTK2B, RXRA, IL6ST, S1PR1, FRS2, ELK3, BRCA1, CNTN1, RALB, CORO1A, DUSP16, DOK1, KIT, PIK3C2A, CSNK2B, RIPK1, CEBPB, WWOX, KCNH2, CTNNB1, RND1, RASSF2, RASSF7, SH3GL2, PCSK6, TNIK, SLC9A1, TYRO3, IL2RB, IRS4, NPHS1, MAP3K4, ERBB4, TP53, EPOR, TIAM1, MAPK7, ERBB3, CD3E, MYO9B, BTK, PDK1, PPARG, NGFR, CSF3R, ARHGAP32, LRP6, VEGFB, LAT, MAPK11, MAP2K1, EPHB2, FLT1, RAPGEF2, PAK3, MATK, PRKD1, SYNJ1, RALBP1, CCNJL, CASP8, JUN, ABL2, GH1, YWHAG, MEF2D, CD28, FAF1, PIK3C2B, LRIG1, ERBIN, ALK, PLCB1, CD7, EPHB1, NR3C2, PRKAA2, MAP3K3, BMX, MAP3K20, PTEN, MAP2K2, FCGR2B, GRK2, RASA1, APC2, DFFA, SQSTM1, TIE1, PPFIA1, ANXA5, NR1H4, RGS7, CNKSR1, RALGDS, MEF2C, FLT4, KRAS, CHEK2, NEDD9, NTRK3, RPS6KA1, PDGFRB, DAG1, BCR, TRAF6, PTH1R, RAF1, NUMBL, RALA, PTPRF, CCR5, TGFBR2, CSNK1A1L, EGFR, FSHR, FGFR3, TEK, WASL, KSR1, STAMBP, TNFAIP3, FYN, CNTNAP1, SMAD7, TNIP2, PKN2, DVL1, DTX1, NR4A1, HNF4A, MET, GLI3, CSF1R, CCND3, INPPL1, EPS15, RASSF5, CELSR3, PTPRJ, PPP2R5D, PARD6A, BTRC, NOTCH1, CCKAR, SHC3, MRAS, SRPK1, MYC, SPTBN1, SH2B2, PDE6G, GRM3, AKAP13, RASSF1, ADRA2C, PSEN1, GRB14, TGFB2, GLI1, MTOR, PIM1, PTPRZ1, CDC7, LEPR, FER, DCAF5, SH2D2A, RAP1A, MAPKAPK2, OCRL, NCOR2, FGFR2, ITCH, GSK3A, BMPR1B, SSTR2, GFRA1, SHB, PAK1, PTPRB, PAK2, RAPGEF3, IL1R1, HUS1, ADRB2, GNAI1, SOCS6, NBEA, ITGB7, TRIB1, GNG4, GRIP1, CDK5, IFT122, GRB7, SRC, ZAP70, MAPK10, RAC2, TSC2, BLNK, TBK1, ESRRA, TRIB3, PIK3R1, NCOA3, DNM2, RHOU, GAB2, PRMT1, CBLC, TGFBR1, TNK2, NOTCH3, MAP4K4, MST1R, THRA, MAPK8, NEDD4L, STAT4, ILK, CXCR2, RRAS, PLCG2, PPM1A, PPP1CA, PRKAA1, PIK3R2, VDR, NTRK1, RPS6KA4, MAP3K5, GRAP2, SMURF1, ACTA2, BCAR1, CBL, YWHAQ, RAC3, AR, CSNK2A1, LTK, PRKCI, TGFA, CXCR4, GRIK2, CDK14, LYN, KDR, TRAF3, NCOA2, STK3, RPS6KB1, INSR, DVL2, EIF2AK2, SIK1, TLR3, NFKBIA, MAP3K2, CSF2RA, CBLB, RARA, AKT1S1, PICK1, STK4, DYRK1A, CDC42BPA, RIN1, AKT1, NCK1, PLCE1, PDGFRA, ERBB2, ADRA2B, SORBS2, RASSF6, RGS12, PPP1R15A, XPO1, PTPN11, IGF1R, MED1, HIPK2, ARHGEF7, MED14, MAPK12, IFNAR1, USP8, RHOC, CCND1, PLD2, ARAP1, EP300, SIRPA, ACVRL1, PPP1CC, GNAI3, RGL2, HRAS, MS4A2, WASF2, CDC42, PDC, MAPK8IP1, CREBBP, YWHAE, ARAP2, GRB10, PRKCG, MAPK14, EPHA2, NR2F2, POC1A, STK25, AURKA, PIN1, KRT8, CDK16, EFNB1, STAT2, IRS1, GNAQ, DOK2, PRKCB, YWHAB, IL27RA, PPP2CA, ITGB1, ATF2, PPP4C, DOK4, SYK, DAPK3, TAB1, AXL, DRD3, CD19, RRAD, STAT1, RIN2, VAV1, ADAM10, PIK3R3, EPS8, GSK3B, NEK6, ABL1, MARK2, SOS1, SH2B3, IL2RG, MAP3K1, KHDRBS1, SH3GLB1, OTUD7B, OPRD1, PDPK1, LAT2, RAPGEF6, PLD1, MAPK8IP2, SMAD1, UBE2F, AFDN, SMAD3, JAK3, CELSR2, ABI1, MCC, RGS19, OSMR, NCKIPSD, CLTC, SH3KBP1, NCOA1, PDIK1L, TEC, MTNR1A, APBB1IP, CCKBR, PRKACA, EPHB3, RAPGEF4, TLR2, PPP1R9B, ETS1, MAPK3, EIF3I, CAMK2A, PARD3, PPP2R1A, RET, FOXO1, PRKCQ, GRAP, PRKCA, NR3C1, FBXW7, FLNA, MAP4K5, MDM2, MAPK9, YAP1, RAPGEF5, NRIP1, APC, PTPN6, SHC2, NEDD4, NTRK2, MAP2K3, RFC4, TGFB1, SNX27, ACTL6B, FBXW11, ITK, GRIK1, DBP, PTPN1, CUL1, FLT3, PTPN22, NR4A2, PTPRC, CHEK1, GRIN1, BRAF, NCK2, ASIC1, SMURF2, SORBS3, PIK3CD, TLE1, ACVR1, STAT5B, GRB2, MTNR1B, YWHAZ, IRAK1, JAK1, STAT3, MERTK, TBXA2R, PLCG1, ADAM17, IL1RAP, MAP2K4, STAM, BAIAP2, EFNB2, GIT1, MAPK1, RASSF3, DUSP1, HNF1A, STAT5A, RAP1B, PCNA, IRS2, RPS6KA2, MAP3K11, LIFR, USP6NL, DAPK1, LCP2, ARAF, CSNK1A1, GNAZ, MAPK4, RPS6KA5, SUFU, EEF1A1, PGR, RAC1, ESR1, DOK6, PIK3CG, FOXO3, SKAP1, PAK4, SNIP1, PTPRA, PIK3CA, PRKG1, CNTFR, GNB2, PTPRE, CRK, SOCS7, CHUK, ELK1, DGKQ, ESR2, TRAT1, CSK, SH3BP2, SNCA, GNA13, CAV2, NRAS, ARHGAP20, TRIP6, CIT, SHC1, KRT18
Column: 12964_2022_823_MOESM2_ESM.xlsx-source-target-Table_S1_All_protein-protein_interactions_PPI_of_the_Ras-network_sorted_by_layer
Caption: the set of first interactors of the Ras effectors. Hence, those constituted the layer **1**  Additional file 1: Table S1. All protein-protein interactions (PPI) of the Ras-network sorted by layer

Genes (358): PRKACA, PPM1B, HSPA1A, RADX, CEBPB, POGZ, AURKA, FBXW11, DAPK3, IL16, FAXC, RARRES1, CCL25, ABL2, ADRA2A, RAB5A, RND1, TMOD4, JAK2, GKAP1, ERBB3, RET, STAMBPL1, FAM124A, CCNJL, APPL1, PPP3R1, NCAPH2, SQSTM1, PIP, PLEKHH1, GNAI1, ABTB2, SGK1, TIMCC, FKBP5, IFT20, KCNE3, RRAS2, PPP1CA, BBS7, FAAP100, GC, SERPINB2, ZG16B, CENPH, NR3C1, SPARC, GREM2, ATE1, IGF1R, OARD1, CDS1, AP1M1, STK3, RAP1B, APBA3, SDF4, SENP3, EDA, CRYL1, C1orf54, FPR2, SLC25A41, KIT, PIK3R3, AGO4, CP, PPP1R13B, DMBT1, CEP97, AHSG, BAG2, ZNF410, DCAF5, LURAP1, UFSP1, LGALS3BP, NCK1, MTPN, LCN2, RAC2, PIGR, ARID1B, PARD6B, PCM1, C3orf18, RAP1A, TFPT, DUSP16, LRRC36, TANC2, TUBB, BRAF, PRKCZ, EHD1, SERPINA1, MAPK4, FYN, RAB5C, SKAP1, RAC1, SORBS3, CFAP184, CARTPT, FAM131B, MRPL42, VSIG4, S100Z, CCDC136, CITED1, OLFM2, ANXA13, TENT5D, ZCCHC9, SH3KBP1, CAPZA2, PRKAA2, AKT1, UBQLN1, TLX3, CAMK2A, RALA, ERBB2, VAPB, PDGFRA, SEC23A, TEK, NOTCH2NLA, GNPTAB, BBLN, PPP1R9A, FRMD6, CIAO2A, ABI2, GNAI3, KLHL14, CDH8, EXOC8, PILRA, PTGES3, CEP72, NCK2, PPP1CC, COMMD5, INSR, SERPINA3, HAX1, DQX1, TXLNA, C6orf58, ACKR5, ARC, SCGB2A1, HSPA2, LACRT, C6orf141, PARD3, HES6, TGM1, AGBL4, CDH5, PDCD2L, HPX, S100A2, GNB2, CA6, TMEM74, TARS3, THBS3, PTPN11, YWHAB, PRKG1, ORM1, EMILIN1, APOA2, PIN1, TLE1, EGFR, RBM47, CDC16, PRKCI, PICALM, EEF1AKMT2, MAP2K1, SCGB1D1, TGFB1, TP53BP2, ANKS1B, TUBB6, CYSRT1, NEUROG3, PPP2R2D, DDX6, FGB, WIZ, LITAF, MAP7D2, CLINT1, PRKAA1, TRIM52, POC1A, NANS, C4A, TACR3, RAB5B, BTRC, DNM3, TNFRSF10A, FGA, PM20D2, GORASP2, EHMT2, BACE2, CD28, SOWAHB, YWHAH, PROSER2, YWHAG, NEDD4L, SNAP29, PPP2R5D, RALB, PRKCD, STK16, TTYH1, GOLPH3, ALB, PPP3CB, KDR, CHEK1, ZBTB2, CRK, ADAMTSL4, EIF2B5, CST4, PIK3R1, GPR156, C10orf88, TAFA3, KDM3A, PAK4, CAPZB, SF3B3, CCDC6, KRTAP10-8, TF, EID1, IFT43, NBPF19, NUBP2, YWHAQ, PSMC3, KRAS, C3, ZNF639, LYPD4, NEDD4, UBQLN2, HAVCR2, RPL35A, CIT, MARCHF1, DNAJC6, GRN, CLEC16A, LTF, BPIFB1, COPS9, MCC, HP, MAPK1, RBM33, KYNU, FGG, STAMBP, EHD4, BCR, CCT8L2, LYZ, KDM1A, MAGEA6, CHRDL1, ARL4C, LCN1, HSPB8, PPP3CA, DAG1, ITCH, RAP2A, IGLL5, ZNRD2, GPBP1L1, RAC3, HSPA8, DHDH, SPANXN4, NAA10, STK4, CORO1A, BAG6, MAGEA9, CXCL16, CDC37, ABL1, NRAS, APOA4, MPDZ, SNAPC4, UBXN6, ZRANB1, VPS26B, CRYBA4, LRCH1, YWHAZ, JCHAIN, FTL, KNG1, NAA11, MRFAP1L1, TCF20, BPIFA1, HOXA1, EEF1AKMT3, MAPK8, CAPN2, PAK3, GOLGA2, ISLR, EVA1B, ASB3, SRC, MRAS, EIF5A2, ARHGAP12, OASL, EIF1AD, SMUG1, PRR4, QPRT, ZNF512B, ZCCHC10, MAP2K2, APOA1, HNRNPCL2, GRB2, PICK1, NBEA, EMB, TTR, EHMT1, CD3D, CLU, DUSP21, PDGFRB, ACTA2, CDK16, ACTL6B
Column: 12964_2022_823_MOESM2_ESM.xlsx-L1_PPIs-Unnamed_6
Caption: the set of first interactors of the Ras effectors. Hence, those constituted the layer **1**  Additional file 1: Table S1. All protein-protein interactions (PPI) of the Ras-network sorted by layer

Genes (103): PRKCZ, MAPK1, AURKA, NEDD4, SRC, CD28, RALA, CORO1A, TGFB1, PPP1CA, PRKG1, ACTA2, PRKACA, STK4, STK16, PDGFRA, SKAP1, MAPK4, YWHAH, SH3KBP1, DUSP16, TEK, YWHAB, STK3, PDGFRB, RAC3, PAK4, DAG1, RAP2A, YWHAZ, CCNJL, CHEK1, ABL2, IGF1R, YWHAQ, BTRC, RRAS2, DAPK3, STAMBP, JAK2, ITCH, PICK1, NEDD4L, DCAF5, NCK2, BRAF, RND1, RAP1A, FBXW11, FYN, NR3C1, YWHAG, MAPK8, RAC2, ERBB2, PRKAA2, SGK1, GNB2, PIK3R3, GNAI3, GRB2, AKT1, KRAS, INSR, PTPN11, PRKAA1, MAP2K1, TLE1, KIT, ABL1, NCK1, ERBB3, SQSTM1, MAP2K2, PRKCI, MRAS, GNAI1, AP1M1, PRKCD, PIN1, APPL1, CDK16, MCC, SORBS3, RALB, PIK3R1, PPP2R5D, RAC1, ACTL6B, BCR, CIT, CRK, PARD3, POC1A, RET, NBEA, NRAS, CAMK2A, PAK3, CEBPB, EGFR, KDR, PPP1CC
Column: 12964_2022_823_MOESM2_ESM.xlsx-L2_PPIs-Table_S1_All_protein-protein_interactions_PPI_of_the_Ras-network_sorted_by_layer
Caption: the set of first interactors of the Ras effectors. Hence, those constituted the layer **1**  Additional file 1: Table S1. All protein-protein interactions (PPI) of the Ras-network sorted by layer

Genes (521): TNFAIP3, EPHA2, PPARD, NCOA2, MAPK8IP1, PDPK1, AKT1, NOTCH1, SH2D2A, EFNB1, CSF1R, ARMC6, PDE6G, PTPRE, CSF3R, TRAF3, MAPK11, CLTC, PIK3R3, MAP2K5, BTK, TNK2, SYK, RB1, CSF2RB, RFC4, CSF2RA, NR3C1, PRKAA1, RRAD, TGFBR2, CSNK2A2, AKT1S1, TRIB1, EPHB3, HNF4A, LYN, NEK3, PRKCZ, SMAD7, STAMBP, FBXW11, GRIP1, USP8, ITGB3, ATF2, SH2B1, ADRB2, LIMK1, CNTN1, SMURF1, SIK1, NR1I3, RAC1, TNIP2, DNM2, EFNA5, ITCH, CSNK2A1, MEF2D, LAT, RASA1, FGFR2, STK4, TLR2, CDC42, DBP, TCF3, PPP4C, GLI3, BCR, YWHAG, CBLC, MDM2, MATK, DFFA, HNF1A, CNTFR, TNIK, LAT2, NCOR2, ESR2, IRS1, ADRA2C, KIT, PIK3CA, DVL1, GRAP2, ERBB4, NEDD4, GH1, IRAK1, CDC42SE2, PIK3R2, MYC, GRIK1, TIE1, SH3GLB1, IL2RB, MTOR, ESRRA, CHEK2, ALK, PTPN1, STAT6, CDC7, ITK, SUFU, PIK3R1, GNA13, NRIP1, WWOX, MED14, FLT3, EPS15, NOTCH3, PDK1, DOK1, MAPK8, FSHR, YWHAH, YAP1, PTPRZ1, ILK, SHB, SLC9A1, MAP3K3, NUMBL, CTNNB1, BMPR1B, CCND3, PRKCI, HGS, NCK2, TBK1, NTRK2, MAP3K5, GRIN2D, CRK, MAP2K3, PARD6A, UCHL5, FYN, TEC, PPP1CA, MAP3K8, PDGFRA, PRKCQ, SQSTM1, LTK, BAIAP2, VCP, SORBS2, FLNA, DAPK1, BMP2, ABL1, PIM1, INPPL1, TRAF6, IL1R1, PLCG2, PLD2, PPP1R9B, PPP1R2, RARA, EGFR, NEDD4L, SRPK1, MAP3K20, KRT18, PIK3CG, TRIP6, DUSP1, HRAS, GRB10, PTPN11, DDR1, APC, MAPK9, TP73, RXRA, GRM3, MERTK, CDK5, STAT5B, GRB2, WASL, IL2RG, FOXO4, CASP8, CSNK2B, IFT122, MAP3K4, RPS6KA1, PIK3C2B, NEDD9, IGF1R, MED1, LRIG1, SPTBN1, FGFR3, ELK4, GNAQ, SMAD2, PTK2B, AKAP13, MAPK14, GSK3A, RHOC, PTPRF, FGFR1, SH3KBP1, MARK2, GSK3B, NCK1, PTPRC, MINK1, PTK2, ERBB3, DOK4, MAPK1, MAPK7, ADRA2B, CSNK1A1, TSC2, PRKCD, NEK6, ANXA5, ADAM17, PPP1R15A, NR4A3, MAPK12, EP300, TAB1, PPFIA1, GAB2, CNTNAP1, S1PR1, STAT4, DVL2, PRKN, SH3BP2, AXL, SKAP1, RGS19, RIN1, MEF2C, EIF2AK2, RRAS2, PLCB1, SHC3, MAP4K4, IRS2, VEGFB, PIK3CB, MS4A2, HUS1, ELK3, NTRK3, CD3E, PTPRJ, CCKBR, DTX1, MTNR1B, RPS6KB1, NR2F2, YWHAE, EPHB2, MAPK8IP2, RAC2, IFNAR1, CREBBP, PCSK6, NPHS1, PRLR, EPOR, CHEK1, LEPR, MAP4K5, SSTR2, NGFR, CD19, YWHAB, FEN1, APC2, PLD1, SH2B3, JUN, RAF1, OCRL, RPS6KA2, PPARG, SMURF2, CCR5, GLI1, KCNH2, BCAR1, ARHGAP32, STAT3, KHDRBS1, MST1R, PTPRB, GIT1, SNCA, ERBB2, MAP3K1, STAM, TYRO3, LRP6, SNIP1, OPRD1, SH2B2, TRAT1, SIRPA, MAP4K1, RASSF5, BRAF, FAF1, PCNA, SYNJ1, NR3C2, CHUK, CD28, LCK, YWHAZ, RASSF1, MAPKAPK2, KRT8, HDAC3, EIF3I, GNG4, ETS1, ELK1, PTPRA, PAK4, FLT4, IL27RA, SHF, NR4A2, TRIB3, STAT1, OTUD7B, MAP2K2, CSTF1, PTK6, BMX, NR4A1, CUL1, KDR, ESR1, KSR1, CCKAR, RAP1B, SMAD1, ACVR1, RPS6KA4, CSK, SMAD4, PRMT1, GRIA2, USP6NL, EEF1A1, PRKD1, CSNK1A1L, CDC42BPA, RHOU, IL6ST, FBXW7, GNAZ, IL13, SGK1, SUMO1, PTPN6, GRIN1, RPS6KA5, ITGB7, MAPK10, RGS7, CXCR2, SHC1, RALBP1, MICAL1, TGFBR1, GRB14, ZAP70, PDGFRB, CAV2, LIFR, TGFA, MAPK3, ACVRL1, ABL2, XPO1, ITGA2B, SPRY2, PGR, PPP2CA, PAK1, PRKCG, FYB1, TLR3, SH3GL2, SMAD6, UBE2F, MAP2K4, NCOA1, STAT5A, PDC, BLNK, MAP2K1, FER, PIK3CD, PPP2R1A, SOCS6, JAK1, VAV1, NCOA3, ARHGEF7, CBL, DYRK1A, ABI1, SMAD3, BRCA1, CNKSR1, GRK2, TBXA2R, TEK, ERBIN, STK25, PDIK1L, RRAS, PXN, DOK6, PRKCA, AR, ADRA2A, IRS4, FOXO1, RET, AGAP2, OSMR, SRC, NFKBIA, RIPK1, AURKA, PPM1A, SOCS7, GRIK2, CCND1, CCNK, TP53, THRA, ASIC1, PARD3, HIPK2, INSR, NTRK1, PTH1R, TYK2, MAP3K11, CBLB, AXIN1, EFNB2, TSHR, CXCR4, FOXO3, FLT1, NR1H4, MAP3K2, PRKCE, FRS3, LCP2, PKN2, PSEN1, GRAP, CELSR3, PRKCB, TGFB2, GRB7, GFRA1, DRD3, FRS2, GRIA1, CELSR2, CD4, PTPN22, CD7, GAB1, ITGB4, PRKACA, CDK14, PLCG1, WASF2, STK3, MET, YWHAQ, JAK2, ARAF, PPP1CC, SHC2, ADAM10, VDR, EPHB1, PAK2, SOS1, EPS8, STAT2, DOK2, JAK3, INPP5D, IL1RAP, SKAP2, ITGB1, NOS2, POC1A, MTNR1A, PTEN, CRKL, FCGR2B, NCKIPSD
Column: 12964_2022_823_MOESM2_ESM.xlsx-L3_PPIs-Table_S1_All_protein-protein_interactions_PPI_of_the_Ras-network_sorted_by_layer
Caption: the set of first interactors of the Ras effectors. Hence, those constituted the layer **1**  Additional file 1: Table S1. All protein-protein interactions (PPI) of the Ras-network sorted by layer

Paper: PMC8896392 (part 6 of 6)
